Paper: PMC7067863 (part 4 of 5)
Source: Rummagene, which extracts columns of genes from supplementary tables. Genes are given as human symbols even where the study used another organism, and not in the table's order.

Column: 41467_2020_15126_MOESM7_ESM.xlsx-GF_vs_Lp-Unnamed_22
Caption: enriched, as well as posttranslational modifications important for epithelial integrity. (Fig. 3a–c, Supplementary Data **4**)  Supplementary Data 4
Genes (18): SCD, FGFR2, KMT2D, LRP6, CAMK2B, ARRB1, ATP1A1, GABPB2, ARHGAP35, BCL2L2, BIRC6, ANK3, COL6A3, RPTOR, BID, EFNB2, BMPR2, ARHGAP5

Column: 41467_2020_15126_MOESM7_ESM.xlsx-GF_vs_Lp-Unnamed_23
Caption: enriched, as well as posttranslational modifications important for epithelial integrity. (Fig. 3a–c, Supplementary Data **4**)  Supplementary Data 4
Genes (19): DCHS1, BMPR2, ATP2B4, EIF4G3, MET, ASH1L, GAL3ST1, MBNL2, ARHGEF12, SLC16A1, USP8, LCK, BID, ATP7A, CBL, GAPVD1, BRPF1, BIRC6, ANKLE2

Column: 41467_2020_15126_MOESM7_ESM.xlsx-GF_vs_Lp-Unnamed_24
Caption: enriched, as well as posttranslational modifications important for epithelial integrity. (Fig. 3a–c, Supplementary Data **4**)  Supplementary Data 4
Genes (19): ANKLE2, ARHGEF17, HMCN2, CDAN1, BRPF1, BMPR2, ANO1, GAPVD1, MET, ELK3, SLC2A1, ZBED6, ATP2B4, DDX3X, BIRC6, MTHFR, ATXN7, BTAF1, LIPE

Column: 41467_2020_15126_MOESM7_ESM.xlsx-GF_vs_Lp-Unnamed_25
Caption: enriched, as well as posttranslational modifications important for epithelial integrity. (Fig. 3a–c, Supplementary Data **4**)  Supplementary Data 4
Genes (19): SLC4A4, BAZ2A, CASZ1, GNA11, HMGCS1, MYH11, CAMK2B, MSN, LNPEP, ANPEP, BRPF1, ANO1, ARRB1, DSTYK, BID, CA8, CERS6, BMPR2, EP300

Column: 41467_2020_15126_MOESM7_ESM.xlsx-GF_vs_Lp-Unnamed_26
Caption: enriched, as well as posttranslational modifications important for epithelial integrity. (Fig. 3a–c, Supplementary Data **4**)  Supplementary Data 4
Genes (18): HUWE1, BMPR2, ANPEP, EP400, BCHE, MYLK, BRPF1, CC2D1A, EP300, CAMK2B, CBL, GNE, ATP7A, CABLES1, AP3B1, ASCC3, CLDN2, TPI1

Column: 41467_2020_15126_MOESM7_ESM.xlsx-GF_vs_Lp-Unnamed_27
Caption: enriched, as well as posttranslational modifications important for epithelial integrity. (Fig. 3a–c, Supplementary Data **4**)  Supplementary Data 4
Genes (19): CBL, CABLES1, AP3D1, CLOCK, EXPH5, ATP1A1, NDST1, CC2D1A, MET, ITSN2, MYC, AP3B1, ZBTB20, CCN3, FAT4, ATXN7, CASZ1, HELZ2, BCL2L2

Column: 41467_2020_15126_MOESM7_ESM.xlsx-GF_vs_Lp-Unnamed_28
Caption: enriched, as well as posttranslational modifications important for epithelial integrity. (Fig. 3a–c, Supplementary Data **4**)  Supplementary Data 4
Genes (18): KDM5C, ATP2B4, BID, ZNF407, CDC73, EXTL3, AP3D1, MSN, MYLK, CASZ1, CNKSR3, FGFR2, CBL, APC, CCN3, NSD1, BAZ2A, KAT6A

Column: 41467_2020_15126_MOESM7_ESM.xlsx-GF_vs_Lp-Unnamed_29
Caption: enriched, as well as posttranslational modifications important for epithelial integrity. (Fig. 3a–c, Supplementary Data **4**)  Supplementary Data 4
Genes (19): KITLG, ATP7A, PKD1, BIRC6, LSS, MYC, CELSR1, APOB, MYO18A, BID, CBL, CDK8, CNNM4, CCN3, FNIP1, FAT4, CC2D1A, APC, CEBPD

Column: 41467_2020_15126_MOESM7_ESM.xlsx-GF_vs_Lp-Unnamed_30
Caption: enriched, as well as posttranslational modifications important for epithelial integrity. (Fig. 3a–c, Supplementary Data **4**)  Supplementary Data 4
Genes (19): PLEKHG2, CAMK2B, CEBPD, KMT2A, CEP350, MGAM, APOB, FGD4, CELSR1, MYLK, GNA11, NR3C1, CERT1, CCN3, BRPF1, CDAN1, ATXN7, CDC73, APOL6

Column: 41467_2020_15126_MOESM7_ESM.xlsx-GF_vs_Lp-Unnamed_31
Caption: enriched, as well as posttranslational modifications important for epithelial integrity. (Fig. 3a–c, Supplementary Data **4**)  Supplementary Data 4
Genes (17): CDK8, FGFR2, ARAP1, MYO18A, CHD3, APOL6, PLEKHM1, CDK12, CDC73, HUWE1, CSPG4, NRDC, KMT2C, B3GALT5, CEMIP2, CASP8AP2, CBL

Column: 41467_2020_15126_MOESM7_ESM.xlsx-GF_vs_Lp-Unnamed_32
Caption: enriched, as well as posttranslational modifications important for epithelial integrity. (Fig. 3a–c, Supplementary Data **4**)  Supplementary Data 4
Genes (19): CHD8, CLASP1, CEBPD, CDK8, CBL, CC2D1A, PKD1, PPARG, FLNB, CERS6, NLRP1, ARAP1, JPH2, CHD3, BACH1, DAGLB, KMT2D, MYO9B, ARCN1

Column: 41467_2020_15126_MOESM7_ESM.xlsx-GF_vs_Lp-Unnamed_33
Caption: enriched, as well as posttranslational modifications important for epithelial integrity. (Fig. 3a–c, Supplementary Data **4**)  Supplementary Data 4
Genes (18): CIC, BCHE, CEMIP2, CEBPD, DCHS1, NCOA2, CERT1, ARFGEF1, NR3C1, GTPBP2, CLASP1, ARCN1, CCN3, CHD8, RAC1, CDK12, LCK, KAT6A

Column: 41467_2020_15126_MOESM7_ESM.xlsx-GF_vs_Lp-Unnamed_34
Caption: enriched, as well as posttranslational modifications important for epithelial integrity. (Fig. 3a–c, Supplementary Data **4**)  Supplementary Data 4
Genes (17): SMARCAD1, LIPE, CDAN1, PPARG, CEBPD, ARHGAP12, BCL2L2, CLOCK, PDE5A, CHD8, HERC1, KDM1A, CEMIP2, CIC, DNMBP, DDX3X, ARFGEF1

Column: 41467_2020_15126_MOESM7_ESM.xlsx-GF_vs_Lp-Unnamed_35
Caption: enriched, as well as posttranslational modifications important for epithelial integrity. (Fig. 3a–c, Supplementary Data **4**)  Supplementary Data 4
Genes (17): CELSR1, ARHGAP12, CREBRF, HUWE1, DHRS3, CNNM4, CHD8, KITLG, ARHGAP21, SPECC1L, BID, CERT1, LNPEP, PHF3, PRKAA1, CIC, NR3C1

Column: 41467_2020_15126_MOESM7_ESM.xlsx-GF_vs_Lp-Unnamed_36
Caption: enriched, as well as posttranslational modifications important for epithelial integrity. (Fig. 3a–c, Supplementary Data **4**)  Supplementary Data 4
Genes (18): CSPG4, PPARG, ARHGAP21, DPP10, BIRC6, KAT6A, RAC1, CIC, NRP2, EFNB2, ARHGAP32, KMT2C, CEP350, CERT1, CIZ1, SRCAP, DCAF1, LPGAT1

Column: 41467_2020_15126_MOESM7_ESM.xlsx-GF_vs_Lp-Unnamed_37
Caption: enriched, as well as posttranslational modifications important for epithelial integrity. (Fig. 3a–c, Supplementary Data **4**)  Supplementary Data 4
Genes (16): TNXB, LARS2, EIF4G3, CHD3, KDM1A, LPIN2, PRKAA1, CLDN2, ARHGAP35, CIZ1, DDX3X, BMPR2, PBX1, RPTOR, ARHGAP32, COL5A2

Column: 41467_2020_15126_MOESM7_ESM.xlsx-GF_vs_Lp-Unnamed_38
Caption: enriched, as well as posttranslational modifications important for epithelial integrity. (Fig. 3a–c, Supplementary Data **4**)  Supplementary Data 4
Genes (19): LSS, LNPEP, ARHGAP35, EIF3C, DMBT1, CABLES1, ARHGAP5, SCD, CERT1, CHD8, KDM5C, EP300, RAC1, CLASP1, CLDN2, VCAN, DUSP16, DCHS1, PIK3C2A

Column: 41467_2020_15126_MOESM7_ESM.xlsx-GF_vs_Lp-Unnamed_39
Caption: enriched, as well as posttranslational modifications important for epithelial integrity. (Fig. 3a–c, Supplementary Data **4**)  Supplementary Data 4
Genes (18): EPB41L2, BLTP1, CAMK2B, CLDN2, MALRD1, CHST15, EFNB2, EIF4G3, ARHGAP5, PKD1, ENTPD5, ZBTB20, DDX3X, SLC12A6, COL6A3, LPIN2, CERT1, ARHGEF12

Column: 41467_2020_15126_MOESM7_ESM.xlsx-GF_vs_Lp-Unnamed_40
Caption: enriched, as well as posttranslational modifications important for epithelial integrity. (Fig. 3a–c, Supplementary Data **4**)  Supplementary Data 4
Genes (18): ZNF687, EP300, CERT1, SPTAN1, CIC, CASP8AP2, KIF1B, FAT1, PPARG, ARHGEF17, CSPG4, LRIG3, ELK3, DHRS3, MED13, RNASEL, COL6A3, ARHGEF12

Column: 41467_2020_15126_MOESM7_ESM.xlsx-GF_vs_Lp-Unnamed_41
Caption: enriched, as well as posttranslational modifications important for epithelial integrity. (Fig. 3a–c, Supplementary Data **4**)  Supplementary Data 4
Genes (18): RNF216, SYNE2, MSN, CSPG4, KMT2A, DSTYK, CLASP1, FAM110C, CASZ1, EXOC1, ARHGEF17, ARID2, EP300, FGD4, PRKAA1, DCAF1, LRP6, COL5A2

Column: 41467_2020_15126_MOESM7_ESM.xlsx-GF_vs_Lp-Unnamed_42
Caption: enriched, as well as posttranslational modifications important for epithelial integrity. (Fig. 3a–c, Supplementary Data **4**)  Supplementary Data 4
Genes (17): DDX3X, COL6A3, ARRB1, SYTL2, EXPH5, CBL, PRKG2, DCAF1, ARID2, FAT1, EFNB2, RREB1, KMT2D, FGFR2, MTHFR, MAN2A1, CERT1

Column: 41467_2020_15126_MOESM7_ESM.xlsx-GF_vs_Lp-Unnamed_43
Caption: enriched, as well as posttranslational modifications important for epithelial integrity. (Fig. 3a–c, Supplementary Data **4**)  Supplementary Data 4
Genes (18): MANF, FGD4, TLN1, RAC1, CC2D1A, LIPE, MYC, COL5A2, ENTPD5, FNIP1, DDX3X, EIF3C, ARRB1, ASCC3, FAT1, FLNB, DCHS1, SLC2A1

Column: 41467_2020_15126_MOESM7_ESM.xlsx-GF_vs_Lp-Unnamed_44
Caption: enriched, as well as posttranslational modifications important for epithelial integrity. (Fig. 3a–c, Supplementary Data **4**)  Supplementary Data 4
Genes (16): LPIN2, CCN3, FMN1, RANBP10, SLC4A7, ASCC3, GABPB2, NCOA2, MIDEAS, EP300, COL6A3, ASH1L, EFNB2, FGFR2, DNMBP, TNXB

Column: 41467_2020_15126_MOESM7_ESM.xlsx-GF_vs_Lp-Unnamed_45
Caption: enriched, as well as posttranslational modifications important for epithelial integrity. (Fig. 3a–c, Supplementary Data **4**)  Supplementary Data 4
Genes (16): GAL3ST1, ENTPD5, FLNB, MAN2A1, EP400, CCNI, ASH1L, HELZ2, MBNL2, NCOR1, RPTOR, CRYBG1, ATAD2B, UNC13B, SPEN, EIF3C

Column: 41467_2020_15126_MOESM7_ESM.xlsx-GF_vs_Lp-Unnamed_46
Caption: enriched, as well as posttranslational modifications important for epithelial integrity. (Fig. 3a–c, Supplementary Data **4**)  Supplementary Data 4
Genes (16): HIVEP1, NOCT, EFNB2, MIDEAS, GAPVD1, EP300, MGAM, CDC73, EXTL3, SCD, ATAD2B, MET, ATP1A1, FNIP1, CSPG4, SPTAN1

Column: 41467_2020_15126_MOESM7_ESM.xlsx-GF_vs_Lp-Unnamed_47
Caption: enriched, as well as posttranslational modifications important for epithelial integrity. (Fig. 3a–c, Supplementary Data **4**)  Supplementary Data 4
Genes (17): CDK12, NR3C1, CTPS2, EIF4G3, IBTK, ATP2B4, ENTPD5, GAL3ST1, EXPH5, FAT4, MIA3, SPTBN1, MID2, SIPA1L1, HERC1, ATP1A1, GNA11

Column: 41467_2020_15126_MOESM7_ESM.xlsx-GF_vs_Lp-Unnamed_48
Caption: enriched, as well as posttranslational modifications important for epithelial integrity. (Fig. 3a–c, Supplementary Data **4**)  Supplementary Data 4
Genes (16): ATP2B4, NR5A2, GNE, ATP7A, MTHFR, KDM5C, CWH43, CDK8, TCF20, FGFR2, SIPA1L3, GLRX, EXTL3, JMJD1C, MYC, EP300

Column: 41467_2020_15126_MOESM7_ESM.xlsx-GF_vs_Lp-Unnamed_49
Caption: enriched, as well as posttranslational modifications important for epithelial integrity. (Fig. 3a–c, Supplementary Data **4**)  Supplementary Data 4
Genes (16): FLNB, ATP7A, FAT1, KANK2, PIK3C2A, EP400, KITLG, EPB41L2, MYH11, GNA11, SLC12A6, CYP2C18, ATXN1L, CEBPD, HELZ2, TMTC1

Column: 41467_2020_15126_MOESM7_ESM.xlsx-GF_vs_Lp-Unnamed_50
Caption: enriched, as well as posttranslational modifications important for epithelial integrity. (Fig. 3a–c, Supplementary Data **4**)  Supplementary Data 4
Genes (15): ITPR3, LCK, HNRNPL, MYH14, FMN1, PIK3C2B, DCHS1, CELSR1, ATXN1L, ATXN7, KAT6A, EXPH5, TPPP, MYLK, FGFR2

Column: 41467_2020_15126_MOESM7_ESM.xlsx-GF_vs_Lp-Unnamed_51
Caption: enriched, as well as posttranslational modifications important for epithelial integrity. (Fig. 3a–c, Supplementary Data **4**)  Supplementary Data 4
Genes (15): SVIL, TRIM56, CERS6, FLNB, HUWE1, NDST1, DCLRE1A, GNA11, PLA2G15, EXTL3, KDM5C, MYLK, B3GALT2, FAT1, ATXN7

Column: 41467_2020_15126_MOESM7_ESM.xlsx-GF_vs_Lp-Unnamed_52
Caption: enriched, as well as posttranslational modifications important for epithelial integrity. (Fig. 3a–c, Supplementary Data **4**)  Supplementary Data 4
Genes (17): B3GALT2, FAT1, CHD8, FNDC3A, KDM1A, WNK1, SYNE2, MAN2A1, KIF1B, PLCE1, NSD1, GTPBP2, FAT4, DDX3X, NCOA2, B4GALT3, KITLG

Column: 41467_2020_15126_MOESM7_ESM.xlsx-GF_vs_Lp-Unnamed_53
Caption: enriched, as well as posttranslational modifications important for epithelial integrity. (Fig. 3a–c, Supplementary Data **4**)  Supplementary Data 4
Genes (17): PPARG, FGFR2, MAP3K13, KITLG, KDM5C, FGD4, B3GALT5, CIC, HERC1, NCOA4, ZNF292, FNIP1, TNS1, KMT2A, PKD1, BACH1, DMBT1

Column: 41467_2020_15126_MOESM7_ESM.xlsx-GF_vs_Lp-Unnamed_54
Caption: enriched, as well as posttranslational modifications important for epithelial integrity. (Fig. 3a–c, Supplementary Data **4**)  Supplementary Data 4
Genes (15): PLEKHG2, BAIAP2L2, TNS3, PRKAA1, KMT2D, FGFR2, CLASP1, KIF1B, MAPK8IP3, KMT2A, FLNB, GNE, HUWE1, DMXL1, B4GALT3

Column: 41467_2020_15126_MOESM7_ESM.xlsx-GF_vs_Lp-Unnamed_55
Caption: enriched, as well as posttranslational modifications important for epithelial integrity. (Fig. 3a–c, Supplementary Data **4**)  Supplementary Data 4
Genes (16): CLOCK, BAZ2A, PLEKHM1, HNRNPL, KMT2C, RAC1, KMT2A, NCOR1, FLNB, USP8, LCK, ITPR3, BACH1, MET, DNMBP, FNDC3A

Column: 41467_2020_15126_MOESM7_ESM.xlsx-GF_vs_Lp-Unnamed_56
Caption: enriched, as well as posttranslational modifications important for epithelial integrity. (Fig. 3a–c, Supplementary Data **4**)  Supplementary Data 4
Genes (15): PPARG, LIPE, KAT6A, CNNM4, BCHE, KMT2D, NFAT5, HUWE1, RBP1, KMT2C, FMN1, EFNB2, FNIP1, BAIAP2L2, MIA3

Column: 41467_2020_15126_MOESM7_ESM.xlsx-GF_vs_Lp-Unnamed_57
Caption: enriched, as well as posttranslational modifications important for epithelial integrity. (Fig. 3a–c, Supplementary Data **4**)  Supplementary Data 4
Genes (14): LCK, NR3C1, KDM5C, RAC1, CSPG4, GNE, BAZ2A, LRP6, PALS1, BID, JMJD1C, EIF3C, KMT2D, RPTOR

Column: 41467_2020_15126_MOESM7_ESM.xlsx-GF_vs_Lp-Unnamed_58
Caption: enriched, as well as posttranslational modifications important for epithelial integrity. (Fig. 3a–c, Supplementary Data **4**)  Supplementary Data 4
Genes (15): SCD, BCHE, CYP2C18, KMT2E, LIPE, HNRNPL, JPH2, FNDC3A, NSD1, SBF1, BLTP1, MAPK8IP3, BIRC6, EP300, MSN

Column: 41467_2020_15126_MOESM7_ESM.xlsx-GF_vs_Lp-Unnamed_59
Caption: enriched, as well as posttranslational modifications important for epithelial integrity. (Fig. 3a–c, Supplementary Data **4**)  Supplementary Data 4
Genes (15): EXTL3, SETD5, HUWE1, MET, SEL1L, BCL2L2, FNIP1, KITLG, LNPEP, DCAF1, LBH, BMP3, KAT6A, OGDH, MYC

Column: 41467_2020_15126_MOESM7_ESM.xlsx-GF_vs_Lp-Unnamed_60
Caption: enriched, as well as posttranslational modifications important for epithelial integrity. (Fig. 3a–c, Supplementary Data **4**)  Supplementary Data 4
Genes (15): MIA3, KMT2A, BMPR2, DCLRE1A, BID, SLC10A2, JMJD1C, SETX, FAT1, GAL3ST1, LPGAT1, LCK, MYLK, PBX1, KDM1A

Column: 41467_2020_15126_MOESM7_ESM.xlsx-GF_vs_Lp-Unnamed_61
Caption: enriched, as well as posttranslational modifications important for epithelial integrity. (Fig. 3a–c, Supplementary Data **4**)  Supplementary Data 4
Genes (15): LRBA, KMT2C, PDE5A, MYO18A, FAT4, BIRC6, KDM3B, MSN, SLC16A1, GNA11, DDX3X, BRPF1, JPH2, LCOR, SLC12A6

Column: 41467_2020_15126_MOESM7_ESM.xlsx-GF_vs_Lp-Unnamed_62
Caption: enriched, as well as posttranslational modifications important for epithelial integrity. (Fig. 3a–c, Supplementary Data **4**)  Supplementary Data 4
Genes (15): SLC26A3, DPP8, NFAT5, LIPE, KITLG, BMP3, FGD4, SLC2A1, KAT6A, HERC1, MUC2, KMT2D, PKD1, BTAF1, LRP6

Column: 41467_2020_15126_MOESM7_ESM.xlsx-GF_vs_Lp-Unnamed_63
Caption: enriched, as well as posttranslational modifications important for epithelial integrity. (Fig. 3a–c, Supplementary Data **4**)  Supplementary Data 4
Genes (14): SMARCAD1, KANK2, C3orf70, DPP9, LSS, LPIN2, KMT2E, BMPR2, PLA2G15, KMT2A, KDM1A, SLC27A2, FGD6, NRP2

Column: 41467_2020_15126_MOESM7_ESM.xlsx-GF_vs_Lp-Unnamed_64
Caption: enriched, as well as posttranslational modifications important for epithelial integrity. (Fig. 3a–c, Supplementary Data **4**)  Supplementary Data 4
Genes (14): MAPK8IP3, SON, MYC, KDM3B, LARS2, BNIP5, PCM1, BRPF1, PLCE1, KDM5C, SLC4A4, LRP6, FGFR2, KMT2C

Column: 41467_2020_15126_MOESM7_ESM.xlsx-GF_vs_Lp-Unnamed_65
Caption: enriched, as well as posttranslational modifications important for epithelial integrity. (Fig. 3a–c, Supplementary Data **4**)  Supplementary Data 4
Genes (13): BTAF1, KITLG, DSTYK, LBH, PLXNA2, SRCAP, FLNB, CABLES1, MET, PDE4DIP, MAPK8IP3, KMT2D, MYH11

Column: 41467_2020_15126_MOESM7_ESM.xlsx-GF_vs_Lp-Unnamed_66
Caption: enriched, as well as posttranslational modifications important for epithelial integrity. (Fig. 3a–c, Supplementary Data **4**)  Supplementary Data 4
Genes (14): PPARG, MIA3, FRYL, KMT2E, MYH14, LCK, KMT2A, MED13, THRSP, C3orf70, EFNB2, TNXB, CAMK2B, PIK3C2A

Column: 41467_2020_15126_MOESM7_ESM.xlsx-GF_vs_Lp-Unnamed_67
Caption: enriched, as well as posttranslational modifications important for epithelial integrity. (Fig. 3a–c, Supplementary Data **4**)  Supplementary Data 4
Genes (15): KMT2C, CASKIN2, LRP6, TNXB, EIF3C, LPIN2, MET, PKD1, LCK, TRIP12, BNIP5, PALS1, MYLK, FYCO1, PRKAA1

Column: 41467_2020_15126_MOESM7_ESM.xlsx-GF_vs_Lp-Unnamed_68
Caption: enriched, as well as posttranslational modifications important for epithelial integrity. (Fig. 3a–c, Supplementary Data **4**)  Supplementary Data 4
Genes (13): USP8, KMT2D, GAPVD1, CA8, MGA, MSN, RAC1, ZBTB20, ENTPD5, MYO18A, LRP6, CASP8AP2, LRBA

Column: 41467_2020_15126_MOESM7_ESM.xlsx-GF_vs_Lp-Unnamed_69
Caption: enriched, as well as posttranslational modifications important for epithelial integrity. (Fig. 3a–c, Supplementary Data **4**)  Supplementary Data 4
Genes (14): GNA11, S100A6, PPARG, CASZ1, MTHFR, LRP6, VCAN, MAN2A1, KMT2E, MYO9B, LRRC26, MSN, CABLES1, EP300

Column: 41467_2020_15126_MOESM7_ESM.xlsx-GF_vs_Lp-Unnamed_70
Caption: enriched, as well as posttranslational modifications important for epithelial integrity. (Fig. 3a–c, Supplementary Data **4**)  Supplementary Data 4
Genes (12): ZBTB20, MET, MAP3K13, SAMD4A, PRKAA1, LCK, LUZP1, CAMK2B, EP400, GTPBP2, CBL, MYC

Column: 41467_2020_15126_MOESM7_ESM.xlsx-GF_vs_Lp-Unnamed_71
Caption: enriched, as well as posttranslational modifications important for epithelial integrity. (Fig. 3a–c, Supplementary Data **4**)  Supplementary Data 4
Genes (13): RAB31, ZMYND11, MYH11, MKI67, MYO18A, LRP6, NCOA2, MAPK8IP3, CASKIN2, SETD2, CC2D1A, HECTD3, EPB41L2

Column: 41467_2020_15126_MOESM7_ESM.xlsx-GF_vs_Lp-Unnamed_72
Caption: enriched, as well as posttranslational modifications important for epithelial integrity. (Fig. 3a–c, Supplementary Data **4**)  Supplementary Data 4
Genes (14): SLC12A6, NBEA, MUC2, CCDC12, NCOA4, MBNL2, ZNF687, HERC1, RAC1, FAT1, CASP8AP2, MAN2A1, NCOA2, LRRC26

Column: 41467_2020_15126_MOESM7_ESM.xlsx-GF_vs_Lp-Unnamed_73
Caption: enriched, as well as posttranslational modifications important for epithelial integrity. (Fig. 3a–c, Supplementary Data **4**)  Supplementary Data 4
Genes (11): MYC, MAPK8IP3, CCDC82, NCOA2, HIVEP1, CASZ1, RANBP10, FAT4, SLC19A2, MET, NCOA4

Column: 41467_2020_15126_MOESM7_ESM.xlsx-GF_vs_Lp-Unnamed_74
Caption: enriched, as well as posttranslational modifications important for epithelial integrity. (Fig. 3a–c, Supplementary Data **4**)  Supplementary Data 4
Genes (12): RPTOR, SLC25A37, MIA3, HUWE1, MYH11, MKI67, CCN3, NCOA4, FGD4, MET, CBL, NDST1

Column: 41467_2020_15126_MOESM7_ESM.xlsx-GF_vs_Lp-Unnamed_75
Caption: enriched, as well as posttranslational modifications important for epithelial integrity. (Fig. 3a–c, Supplementary Data **4**)  Supplementary Data 4
Genes (12): NCOR1, PALS1, SLC2A1, CDAN1, FGFR2, SEC16A, MIA3, MYH14, NFAT5, MUC2, CC2D1A, IGSF3

Column: 41467_2020_15126_MOESM7_ESM.xlsx-GF_vs_Lp-Unnamed_76
Caption: enriched, as well as posttranslational modifications important for epithelial integrity. (Fig. 3a–c, Supplementary Data **4**)  Supplementary Data 4
Genes (13): ITIH5, MID2, CDC73, MYC, MSN, NIPAL1, FLNB, SMG6, SH3D19, NR3C1, NFAT5, CCDC12, MYLK

Column: 41467_2020_15126_MOESM7_ESM.xlsx-GF_vs_Lp-Unnamed_77
Caption: enriched, as well as posttranslational modifications important for epithelial integrity. (Fig. 3a–c, Supplementary Data **4**)  Supplementary Data 4
Genes (11): NR5A2, CDK12, SNX29, ITPR3, SIPA1L1, NOCT, FNIP1, CCDC82, MYH11, NCOA2, MSN

Column: 41467_2020_15126_MOESM7_ESM.xlsx-GF_vs_Lp-Unnamed_78
Caption: enriched, as well as posttranslational modifications important for epithelial integrity. (Fig. 3a–c, Supplementary Data **4**)  Supplementary Data 4
Genes (13): NCOA4, MYH14, CCN3, MTHFR, NRDC, NPAT, ITSN2, SIPA1L3, NR3C1, SPTBN1, MYC, CDK17, GALNT5

Column: 41467_2020_15126_MOESM7_ESM.xlsx-GF_vs_Lp-Unnamed_79
Caption: enriched, as well as posttranslational modifications important for epithelial integrity. (Fig. 3a–c, Supplementary Data **4**)  Supplementary Data 4
Genes (12): GLRX, NR3C1, JMJD1C, NR5A2, SON, CDK5RAP1, MYLK, MYH11, NRP2, CCNI, MYC, SYNE2

Column: 41467_2020_15126_MOESM7_ESM.xlsx-GF_vs_Lp-Unnamed_80
Caption: enriched, as well as posttranslational modifications important for epithelial integrity. (Fig. 3a–c, Supplementary Data **4**)  Supplementary Data 4
Genes (13): NCOR1, JPH2, NR5A2, MYH11, GNA11, TEAD1, SPATA13, PIK3C2A, NCOA2, CDAN1, CDK8, MYLK, PCM1

Column: 41467_2020_15126_MOESM7_ESM.xlsx-GF_vs_Lp-Unnamed_81
Caption: enriched, as well as posttranslational modifications important for epithelial integrity. (Fig. 3a–c, Supplementary Data **4**)  Supplementary Data 4
Genes (12): NSD1, NR3C1, CDC73, NCOA4, MYLK, PKD1, CEBPD, GNE, KANK2, MYO18A, TLN1, SPECC1L

Column: 41467_2020_15126_MOESM7_ESM.xlsx-GF_vs_Lp-Unnamed_82
Caption: enriched, as well as posttranslational modifications important for epithelial integrity. (Fig. 3a–c, Supplementary Data **4**)  Supplementary Data 4
Genes (12): PDE4DIP, CELSR1, NR5A2, NCOA2, KAT6A, HERC1, PLA2G15, NFAT5, TNS1, PARP10, CDK12, SPTAN1

Column: 41467_2020_15126_MOESM7_ESM.xlsx-GF_vs_Lp-Unnamed_83
Caption: enriched, as well as posttranslational modifications important for epithelial integrity. (Fig. 3a–c, Supplementary Data **4**)  Supplementary Data 4
Genes (12): PLEKHM1, CDK17, NCOR1, PIK3C2A, HMGCS1, NR3C1, NRP2, CENPP, KDM5C, PARP14, SPTBN1, TPI1

Column: 41467_2020_15126_MOESM7_ESM.xlsx-GF_vs_Lp-Unnamed_84
Caption: enriched, as well as posttranslational modifications important for epithelial integrity. (Fig. 3a–c, Supplementary Data **4**)  Supplementary Data 4
Genes (12): PBX1, PPARG, PIK3C2B, KHNYN, NR3C1, CDK5RAP1, NDST1, SPTSSB, HUWE1, CEP350, VCAN, NRDC

Column: 41467_2020_15126_MOESM7_ESM.xlsx-GF_vs_Lp-Unnamed_85
Caption: enriched, as well as posttranslational modifications important for epithelial integrity. (Fig. 3a–c, Supplementary Data **4**)  Supplementary Data 4
Genes (12): PRKAA1, PIK3C2A, ZMYM2, ITPR3, KIAA1217, NRP2, CHD3, NR5A2, NFAT5, PKD1, TLN1, CDK8

Column: 41467_2020_15126_MOESM7_ESM.xlsx-GF_vs_Lp-Unnamed_86
Caption: enriched, as well as posttranslational modifications important for epithelial integrity. (Fig. 3a–c, Supplementary Data **4**)  Supplementary Data 4
Genes (12): PIK3C2B, PHRF1, CEBPD, CHD8, TOGARAM1, KIF1B, OGN, NR5A2, PLCE1, PRKG2, JMJD1C, NRP2

Column: 41467_2020_15126_MOESM7_ESM.xlsx-GF_vs_Lp-Unnamed_87
Caption: enriched, as well as posttranslational modifications important for epithelial integrity. (Fig. 3a–c, Supplementary Data **4**)  Supplementary Data 4
Genes (11): KANK2, PARP10, NRP2, CHD9, CELSR1, KITLG, PKD1, TOR1AIP2, P4HA1, PLEKHG2, RAC1

Column: 41467_2020_15126_MOESM7_ESM.xlsx-GF_vs_Lp-Unnamed_88
Caption: enriched, as well as posttranslational modifications important for epithelial integrity. (Fig. 3a–c, Supplementary Data **4**)  Supplementary Data 4
Genes (12): PLCE1, CENPP, NSD1, PLXNA1, TPPP, PBX1, KDM1A, PLEKHG2, RBP1, PCM1, CHST15, KMT2A

Column: 41467_2020_15126_MOESM7_ESM.xlsx-GF_vs_Lp-Unnamed_89
Caption: enriched, as well as posttranslational modifications important for epithelial integrity. (Fig. 3a–c, Supplementary Data **4**)  Supplementary Data 4
Genes (10): CEP350, CIC, PLXNA2, PPARG, PBX1, PDE4DIP, KIF1B, TTBK2, PDE5A, KMT2C

Column: 41467_2020_15126_MOESM7_ESM.xlsx-GF_vs_Lp-Unnamed_90
Caption: enriched, as well as posttranslational modifications important for epithelial integrity. (Fig. 3a–c, Supplementary Data **4**)  Supplementary Data 4
Genes (9): KMT2D, CERS6, RNASEL, KITLG, PRKAA1, USP8, PIK3C2A, CIZ1, CHD3

Column: 41467_2020_15126_MOESM7_ESM.xlsx-GF_vs_Lp-Unnamed_91
Caption: enriched, as well as posttranslational modifications important for epithelial integrity. (Fig. 3a–c, Supplementary Data **4**)  Supplementary Data 4
Genes (13): CHD3, KMT2A, PRKD3, PDE5A, PKD1, PPARG, VIL1, PURB, CHD8, CLASP1, KPNA3, PIK3C2B, RPTOR
